Paper: PMC9683789 (part 3 of 4)
Source: Rummagene, which extracts columns of genes from supplementary tables. Genes are given as human symbols even where the study used another organism, and not in the table's order.

Column: elife-77285-supp1.xlsx-1c-Ensembl_ID
Genes (511): MMP14 SEC24D E2F1 N4BP2L1 PJA2 MTOR TLN1 ZZEF1 CHD4 FARP2 ZNF318 SULT1E1 COX4I2 KDM6B CBY1 PRSS23 BORCS7 CBFA2T2 FAM168A EBF3 CYB5D2 CRTC3 CHADL XRCC4 DPP8 CCR1 PPP1CB PWWP2B DIP2A CHD3 CSTF3 DENND2B SNX11 ZNF827 TSPAN14 EEF2K TGFA BAHCC1 JOSD1 TREH ULBP2 PSMB3 CELSR2 N4BP2 CDHR4 PCGF2 PHLDB1 HOXC9 QARS1 ACHE KCNJ1 C10orf67 SSBP4 UMPS SOCS2 QPCT NOA1 SLFNL1 CCDC66 ARL14EP MMD SLC22A7 MYH7B SF3A3 MARK3 CCDC107 RHOJ ZBTB1 FOXS1 NFE2L1 TPM2 ZXDC FZD5 SIX6 LRRC8C PHF13 LLGL2 PACSIN3 KMT5A MLPH CORO6 PRDM6 BICC1 CYP26B1 KCNMA1 SPIN1 YDJC APC NSMCE4A FOXK1 NFIX NOP2 PIAS4 CKB TPX2 PLCB1 PSMA5 ARFGAP2 USF3 LOC400499 LMX1B RNF40 DCAF16 FRZB ARHGAP24 ATE1 BCKDHB IRS1 CD44 SLC1A3 KCNIP2 TRMT61A GRB2 KIAA1614 PARD3 EDEM2 HOXD9 PUM1 N4BP2L2 KIAA1549 COQ8A CNNM2 AGAP3 CEP95 MYH9 GNA12 CYP19A1 SLC4A2 EMP2 ZNF10 EIF3E HM13 ZBTB38 MAPK11 SRP19 ZBTB46 ZNF713 HNRNPR TMEM263 RBM6 PRAM1 LITAF DEPDC7 MKX ARRDC2 MMP16 ITGA9 NGEF ACTG2 MSH6 CCR3 CDPF1 PPM1N TGFB2 DOCK9 TET1 VARS1 BCL2L1 OLFML3 RMI1 LCORL TTLL12 XPC CDK2AP1 CTSA PSEN2 GORAB AKIP1 HSPA4 PXMP4 SH3RF3 CPEB2 POLDIP2 EIF2B2 TSC2 CCDC116 SEPTIN11 MTX1 CCDC170 FXYD4 BOC RAB11FIP4 TMEM43 L3MBTL2 ZBTB17 IFFO1 SMAD3 FGFR2 EXOG SCNN1G SENP7 ZBTB48 TRMU GAS1 CCDC92 ZGPAT MOSMO AXL COX6C USP31 SMG1 MC1R CWC25 PIEZO1 NOC2L SPATA25 CCRL2 TULP4 PPP6R2 BTN2A2 THBS3 DDX5 GREM2 RGP1 BMPR1A ERO1A UTP11 CDKN2C SGIP1 MUC3A ATG7 MTRFR PLXDC2 TLCD5 FOXP4 SMAD9 ATG9B CYS1 PGS1 PSRC1 SPG7 C14orf39 BTBD16 B4GALT1 XRN1 CHD9 CFAP119 MED13L SLC12A9 PRR14 LEKR1 UFSP1 ELL RPL10A RAB18 SPAG8 FAT1 DCLRE1B PLXNB2 DLG4 UBE2L3 CDK5 SLC5A11 MPHOSPH9 CLMP SCMH1 TRPC4AP BAZ2A CYB5D1 ISYNA1 HSP90B1 PRKD3 L3MBTL3 MPDZ MYLK2 FGFRL1 ZFP57 ZNF436 PRSS3 LRP6 SEPTIN5 KICS2 PLEKHN1 TXLNB HOXD8 ACADVL FAM227A IGF1 VMA12 CSNK1G3 PKN2 MIMS1 SARM1 COPS3 COTL1 LIME1 C22orf31 IGFBP5 CBX1 C1orf226 LIN28B SERTAD2 GPATCH1 ACTR2 IGDCC4 CABLES1 B4GALNT3 ITPR1 DEFA4 CLIC4 FLCN CIAO1 CD164 SRM SMAD5 MOG CYP4F2 EGFR FIP1L1 CLDN14 CRYZ MGMT UROC1 H1-5 HS6ST1 FOSB AAAS CDK15 MSMO1 CSTPP1 ARHGAP31 THAP3 PSMB7 RHPN2 NEGR1 CAPZB CALCRL TYW3 TGFBI GPAT3 ZDHHC18 SMC4 MYO1A DICER1 ANGPTL7 NAA38 LRRC71 PERM1 TPPP3 TLN2 PHKG2 TTC38 GNRH1 TCF7L1 TCF25 AS3MT TMEM97 DHRS12 PLN WARS2 CLCNKA NEURL2 MAML1 EPB41L2 SVIL MON1A USP3 MRC2 DAB2 THRB TSPAN9 ZNF891 ETFA SLC2A4RG MEOX2 SUMF1 RAB24 TRIM59 PRSS16 EPHB4 MUC1 SBNO2 KLHL17 TMEM170A ZBTB25 CRIP3 AIF1 UBA7 ATP6V1A GTPBP1 MASP2 NAA50 SNRNP70 TRIM46 CYP2S1 WNT5B MARCHF2 PPP6R3 PHF23 HSPA1B SNX13 SLX9 EPRS1 TIGD7 WNT4 TMEM127 CD109 NOS1AP SMARCAD1 ADRA2B ESR2 ORAI3 BAIAP2L1 ZSWIM1 OTUD7B PABPC4 NEK6 CEP85L ELOVL5 DLG1 SLC4A4 TIMP3 SEPTIN8 PIP4K2B PRKCE C11orf58 HOXC8 GALNT1 KLF11 IL6ST NACA CAMSAP2 TOMM22 FOXK2 ZNF664 EPM2A ITGA1 PPFIA1 LRP4 EXOSC10 LYPD5 IRS2 WDFY2 GPAT2 COPZ2 PLD6 HLA-A TNFAIP1 ZNF283 BMP4 PAPSS2 OXCT1 H2AC14 NECAB3 TACR3 PRPF40A NT5C2 PCIF1 CFAP100 MAST3 EIF5B H3C10 CYBRD1 SCD ITGB5 CHCHD4 TUBB3 DBN1 PLTP FHL3 H4C14 TBX4 PKDCC HACD3 SLC30A10 PRKD2 HNRNPM STK10 CPE BMPER REST YAP1 ZNF268 BARX1 ARID5B MSRB2 BICDL1 ADCY9 RASGRF2 QNG1 GAS2L1 CREB3 TCF7L2 ABCC10 HSD17B6 SIPA1 BHLHE41 CLDN7 SBNO1 DDX17 TBX15 RUNX2 KDF1 SULT1B1 NAB1 MAPK12 RERE UBE3D DUSP4 FIBIN PKDREJ HIPK1 TET2 NPR2 PROCR KREMEN1 SPTBN1 FER1L5 FAM3C ITSN1 TRIP6

Column: elife-77285-supp1.xlsx-1c-Gene_Name
Genes (510): VMA12 UROC1 UTP11 BMPER PPM1N DIP2A C22orf31 PLTP EBF3 SNX13 AAAS MYO1A ZNF283 SBNO1 COX4I2 ELL MSRB2 SLC4A2 RGP1 MAML1 TIGD7 SMC4 LMX1B TGFA PRKD2 LRP4 PHKG2 TLN2 BCKDHB PRR14 EIF2B2 FLCN NGEF MEOX2 NT5C2 AGAP3 ELOVL5 BORCS7 SIX6 ZZEF1 ATG9B CLDN14 UFSP1 SLFNL1 DDX17 CLIC4 CRIP3 GPATCH1 SMARCAD1 CCDC170 ITGA1 HIPK1 CBY1 L3MBTL3 SBNO2 QPCT DICER1 ITGA9 SENP7 SGIP1 SMG1 HSD17B6 ZNF318 BMP4 COPZ2 AIF1 TPM2 FAT1 ACTR2 SIPA1 HNRNPM EMP2 SPIN1 PRDM6 MIMS1 XRCC4 CYP26B1 PHLDB1 H2AC14 SLC4A4 NACA GRB2 HLA-A CYP19A1 MTX1 CSTPP1 ZBTB46 HS6ST1 THAP3 RAB18 CCDC107 MC1R CHCHD4 MASP2 POLDIP2 TMEM170A PLEKHN1 CCRL2 GPAT3 KCNMA1 USP3 TCF7L1 KMT5A NEURL2 SCMH1 IRS2 ZNF827 PKDCC PLN MLPH EPRS1 CSTF3 PHF13 CLDN7 GNRH1 PJA2 PKN2 SMAD3 USP31 XRN1 EXOSC10 C14orf39 TBX4 OXCT1 HM13 NEK6 CD164 HACD3 YAP1 DLG4 CABLES1 DDX5 PRSS3 AXL PPP6R3 RHOJ FIP1L1 MPDZ CYS1 ZFP57 SARM1 CORO6 BCL2L1 CEP95 SF3A3 PXMP4 NAA50 TSPAN9 H1-5 PRSS16 MKX PSRC1 PCIF1 EIF3E MGMT CCDC92 NECAB3 ULBP2 NFE2L1 SULT1B1 C1orf226 CYBRD1 ACTL10 PWWP2B SPAG8 WNT4 TREH ADRA2B ZDHHC18 EXOG MYH9 DHRS12 NOC2L ORAI3 TXLNB PRPF40A ESR2 BAIAP2L1 PRKCE ZXDC PPP1CB PLXDC2 GORAB RBM6 LIN28B IGDCC4 SVIL ACHE SEC24D CDK15 HSPA4 ARFGAP2 L3MBTL2 SOCS2 BHLHE41 SPATA25 PIEZO1 HOXD8 MMP16 CFAP119 TOMM22 LYPD5 TSC2 KCNJ1 HOXD9 MTOR KIAA1549 DENND2B USF3 ANGPTL7 N4BP2L2 CYP2S1 SPG7 PSMB3 NSMCE4A CKB PGS1 FAM3C SPTBN1 CPEB2 DEPDC7 CCDC66 ABCC10 FIBIN TPX2 SULT1E1 TET1 CDK2AP1 B4GALT1 TCF25 ATP6V1A SLC22A7 FAM227A CYB5D2 MED13L ACTG2 CRYZ PROCR ACADVL CREB3 DCAF16 PKDREJ C11orf58 TACR3 ARHGAP31 QNG1 FXYD4 TLCD5 SSBP4 BMPR1A APC FHL3 BICDL1 CWC25 KDM6B RASGRF2 WDFY2 ITSN1 RERE FAM168A COQ8A MMD CDHR4 MAST3 ZBTB17 GTPBP1 FOXK2 BOC IGFBP5 ARRDC2 ITGB5 FER1L5 LRP6 CLMP SNRNP70 GPAT2 PABPC4 CSNK1G3 FGFR2 BARX1 LRRC71 TGFBI CYB5D1 PIP4K2B TRPC4AP CEP85L ZBTB38 ATE1 B4GALNT3 PRAM1 GAS1 TULP4 SCNN1G MYH7B GAS2L1 DBN1 ADCY9 DLG1 TRMU CDK5 NAB1 CHADL JOSD1 FOXK1 BICC1 CALCRL EEF2K KIAA1614 MUC3A RAB24 C10orf67 ZNF10 PLXNB2 NAA38 MARK3 GALNT1 CNNM2 SEPTIN11 MAPK11 NOA1 THBS3 KDF1 IL6ST TGFB2 RNF40 CLCNKA LRRC8C DUSP4 MPHOSPH9 UMPS SRM UBE3D BAZ2A PACSIN3 MRC2 E2F1 MARCHF2 BTN2A2 PARD3 CFAP100 ARHGAP24 CYP4F2 ZBTB25 RPL10A AKIP1 XPC ZSWIM1 GNA12 TUBB3 CCDC116 PAPSS2 MSH6 TMEM127 CELSR2 SUMF1 ATG7 MSMO1 TBX15 ZBTB1 TLN1 SLC30A10 THRB KICS2 LIME1 PRSS23 DPP8 NEGR1 SNX11 H3C10 FOXP4 LLGL2 TSPAN14 TTC38 LCORL EIF5B TRIM59 ZNF268 SLC2A4RG PSMA5 ZBTB48 OTUD7B IFFO1 UBA7 SLX9 HOXC9 CTSA NFIX IGF1 CIAO1 IRS1 TET2 FOSB NOS1AP SH3RF3 SEPTIN8 REST CAMSAP2 SRP19 PIAS4 PUM1 TYW3 ZNF713 TRIM46 TIMP3 OLFML3 DOCK9 UBE2L3 NPR2 HSP90B1 RHPN2 COTL1 LEKR1 MTRFR SCD ISYNA1 FARP2 ZNF664 TTLL12 CHD3 MYLK2 SMAD9 RUNX2 MAPK12 ZNF891 RAB11FIP4 TMEM97 CHD9 CAPZB EPM2A CDKN2C FGFRL1 BAHCC1 CCR1 MUC1 KCNIP2 PHF23 SMAD5 TNFAIP1 MOSMO HOXC8 ERO1A WARS2 COX6C EPB41L2 GREM2 N4BP2L1 ZGPAT EPHB4 TRMT61A FZD5 CRTC3 CD44 EGFR SEPTIN5 AS3MT CD109 MON1A ITPR1 RMI1 PCGF2 COPS3 PPP6R2 HSPA1B DCLRE1B TMEM43 HNRNPR CHD4 DEFA4 BTBD16 SLC5A11 SLC1A3 CBX1 LITAF KREMEN1 MMP14 YDJC PERM1 ZNF436 TCF7L2 STK10 PLCB1 N4BP2 TPPP3 ARL14EP CBFA2T2 SLC12A9 PSMB7 PPFIA1 PRKD3 CCR3 ARID5B NOP2 CPE H4C14 FOXS1 VARS1 FRZB WNT5B ETFA TRIP6 MOG KLF11 PLD6 CDPF1 SERTAD2 DAB2 KLHL17 EDEM2 TMEM263 PSEN2

Column: elife-77285-supp1.xlsx-1e-Gene_Name
Genes (1399): IRF8 ZNF407 SOX11 GAS7 TRPS1 CSF1R BRPF1 STX16 CNMD IFNAR1 CCN6 ERCC2 GDF9 SLC4A2 PELO PKD1 IFT80 MYO6 IRX3 MINAR2 TAC1 MMP1 IKZF1 TBX6 RRAS2 STARD5 CTSV CHST3 DSCC1 DCHS1 TMEM165 ATP5F1B SIGLEC15 CD14 PSMC2 CD34 CTBP1 SIRT6 CIBAR1 COL12A1 PDCD4 TOB2 PEPD AKAP13 TMEM64 TXNIP DKK2 NXN BMAL1 LIPA RSL1D1 AKTIP GLO1 TRIM45 VEGFC NR5A1 CHSY1 GLG1 C8A PTK2B IL23A CLCF1 SH3BP2 PTGER2 FASLG CD5L TPP1 DNASE1L2 NCDN NRDE2 NDN ANGPTL4 WWTR1 TPH1 MAP3K3 MTHFR GHRL STAG3 FBN1 GPR39 HSPD1 TOB1 KCTD7 MEGF8 RBPJ GLIS3 MAPK14 SATB2 LHX3 LCN2 SPOP FADD IRS1 EGFR PEX2 CTDSPL2 ACP5 KRT77 TNFSF18 ZNF341 FGF17 NF2 TMEM42 OSBPL3 ATF7 DLX5 TEK MRC2 GLB1 PHF19 ADTRP SP7 SMARCAL1 BGLAP LIMD1 ITCH JAK2 ITGAV SLC10A7 ENTPD6 CD47 NELFE CRB2 NHLH2 PBX3 COL27A1 LAMA3 SLC24A3 NFATC1 FNDC5 NCOR2 CTSH BMPR1B ZFYVE16 UCMA CXCR4 JUNB FGFR1 PCCA LRP3 HYAL1 JAM2 NR3C1 SPIDR SNAI2 BCAP29 FHL2 BMP4 ZNF148 ITGB1BP1 NAB2 FIRRM EVC2 NLRP3 CHD7 CYP2R1 GSN LAMB3 PLEKHM1 GALC DGKD AVP GATA4 CCM2 GTPBP4 PLOD1 PRKACA IREB2 FOXN3 MAPDA ACTN3 CREB1 DSG4 THBS2 ADGRF5 DEF6 CHST11 TRAM2 IQGAP1 TCF7L2 CD81 FIGNL1 ZFP14 KDR SKI INO80D VWC2L SLC8A1 TNFRSF11B GPNMB MYOC SLC5A2 TATDN3 ORC1 LDHB IL17RD FANCL AP4E1 USP34 BMP1 ESR2 RGS12 FSHB PIAS3 CCDC127 BMP8B TMEM100 DNASE2B LEP COG4 ID4 WDR19 FARP2 AKR1A1 LHX1 ELMOD2 HAMP HERC2 COL16A1 EXT2 CSNK1G3 HNF1A SFRP4 RBPMS2 TSHR CAV1 PKP4 CITED2 GDF7 LEMD2 KCNC3 MMP2 WDR35 PTHLH NOTCH1 MEPE CEP55 CSMD1 SLC37A4 SMAD3 GBA1 HPGD GNAS ERCC6 CD68 DICER1 SP5 PDK4 DGKI FKBP8 TP63 KIAA0825 AQP1 CHD9 FOXF1 GTF2A1 PTPN1 RNF169 FERMT3 MMP16 PCDH18 TRPV4 AXIN2 RASSF2 LGR4 UROS GAB2 RNF146 GPR137B IGF1R PTPN5 TMEM119 WDHD1 GPR61 AGER PTPRC GATA3 PIGT NATD1 NINJ2 ZMPSTE24 PAFAH1B1 RAC1 MAGEL2 POLG WNT4 CEP290 DHRS3 IAPP WNT10B RARG HES7 PTH2R HNF4A IKZF3 DKK1 RIC8B HDAC4 HNRNPC FOXN1 NRAS ITGB8 IFT88 PCDH1 ETS2 GATA6 NOG ROR2 TLR2 GNPAT ANKRD11 SOX8 COL13A1 COL1A1 LILRB3 MEF2C NFE2 TLR3 CYP24A1 IQCB1 GDAP2 DHX9 CLEC5A SUCO HSD17B4 SETD3 IGSF10 PPP2CA ALDH18A1 MYOG PHLDB1 NF1 C3 FST FOXE1 FTO PCCB ANKH ARK2C ANO6 MCHR1 NOS2 SRGN SLC38A10 PDE11A RSF1 COL2A1 PCYOX1L MCCC2 CX3CR1 SULF1 RTN1 EGR1 PCDH15 COLEC10 TRH P4HB PSTPIP2 ACP2 NPHP1 COG1 SLC34A3 HSPE1 MDK GPLD1 BBX SMAD2 NOTCH3 ACSF2 ABRAXAS2 TUFT1 CSF1 SMURF1 MESP1 PIP4K2B TMPRSS6 PRKCA MEF2D IRAK3 LETM1 SORT1 ALOX15 JAM3 CNOT3 EFNA2 FGFR2 JAK1 CCDC47 ERF PXYLP1 CCL3 KISS1R PYGL JUND RAB3IP AHSG ELN DLL1 ATP2B1 POLR3F ARSB ESR1 ABL1 FOS INTU FAH GHRH EPHA2 ADAM17 TNC FOXD1 PRKD1 HSPB6 SLC3A1 DNAJC7 PROK2 TAPT1 BHLHE40 POR SETSIP ASPN ANXA2 EFEMP1 GALNT3 POU4F2 FSHR FOXC2 PAM16 WEE2 CYP27A1 POU1F1 MAP7D1 FGR EYA3 ACVR2B IFNGR1 TFAP2B DAND5 CARTPT KREMEN1 HTR1B PAX1 ACMSD C5AR1 GRM1 SLC9A4 SEC23A SMPD3 TGFB3 SRD5A1 GPRC6A TRPV5 CHSY3 CNN1 ITGA11 ABCC6 MIGA2 GALT SCUBE2 PPP2R2A RPL38 SPINT2 LRP4 PLG EVC MEST MAPK1 TIE1 GLIS1 DDX55 HCST CACNG6 HFE PYCR2 FBXL15 DUOXA2 DPP3 PEX7 LILRB1 FBN2 EIF2AK3 FIG4 IL6 SLC30A5 IGF1 VWC2 ATP8B1 RARB NBEAL2 GJA5 MALT1 GHRHR WNT1 MMP25 SYN3 GPR68 IL18 RAB3GAP1 IRF6 ERP44 MCPH1 OSR2 SPARC SP3 EPB41L5 ITGB6 HIVEP3 HSD17B1 NOS1 DDOST SLC29A1 RGMB PDE8B ALDH3B1 BSG GJA1 MKRN3 ADAMTSL2 TP53INP2 ANTXR2 SPIN1 GDF2 HTRA3 SRCIN1 CCN2 DDX10 SYT7 GORAB MTHFD1L NPAP1 GSTO2 SACK1G FAM111A CALCB IFITM5 SPART TNNI2 RGS10 ELOF1 OSTM1 TFRC NHP2 BACH2 ADRB2 RDH14 ADAM32 KAT2A SH3D19 MN1 DHX29 BBS5 PRKCD PENK LGR6 TINF2 SLC33A1 RHOA TSKU CASR INPP5D TFAP4 CAVIN1 ETNK1 IRF9 SMARCB1 INPP4B DPM2 HIVEP1 CAT CRKL SULF2 NIPBL ILK SDCCAG8 EIF4G2 NOCT CEP19 KL PPIB CNNM2 TMEM178A FGF18 PALB2 OSCAR HES5 SLC39A13 HOXB4 RSKR CYP19A1 IL12B PDX1 GNPTAB XYLB DUSP6 SLC9B2 WNT16 HOXA11 LATS1 FKBP10 PEBP1 P3H4 TBC1D4 APC CTC1 MSL1 B3GALT6 AIP FOXP1 LOX HOXA2 AKR1D1 TGFB1 SFRP5 KAZALD1 WDR1 ABHD11 MYBBP1A HOXB5 BAZ2B AMH TNFRSF11A MAFB GJA4 COL11A2 FAHD2B ARMC5 BZW2 INPPL1 SIX2 GABRG3 HPSE TRIP13 EGR2 TG RHOB ACVRL1 PTPN11 TWIST2 NOTUM SNRNP200 MMP9 TBC1D16 BAMBI DOCK2 SEMA7A HRAS DCUN1D3 KARS1 ADGRV1 MUS81 IHH TMEM107 THBS3 POU4F1 SMO GGT1 MESD MTAP HTRA1 KHDC3L ADIPOQ CTNS ZBTB16 NFIX HMGA2 TRPM4 INS MBD1 HNRNPU FRZB WAC PHB1 RIPPLY2 FAT4 TEAD1 NFKB2 TCF12 PRXL2A CIMIP2C ZNF8 CELA1 NDUFAF6 C3AR1 CLDN18 PTGS2 RER1 ATP11A TRIP11 NELL1 NSMF WWOX HEMGN TWIST1 PROP1 CDO1 RAC2 SCAMP5 IL20 HOOK3 SPINT1 RDH10 DHX36 THRB CLIC1 ASGR2 CTNNBIP1 SLC39A8 ACVR1 NACA SNRPN HCK GDF6 CLPP SDSL DEGS1 DHX40 SATB1 BTBD2 DLX3 EDEM3 SMPD1 FSTL3 IDUA TGFBR3 APOE SBNO2 APOBEC2 NUP37 TCIRG1 KCNJ1 IL10 ASPA LHX4 FBXO5 DOP1B MATN1 SEC24D FKBP11 ADGRD1 MGAT2 INSIG2 CYP26B1 PRSS2 OTX2 FIGLA SIRT7 RUNX1 MMP14 ZDHHC13 GPR55 LRP5 RUNX2 ARPIN KDM6B FSTL1 ADAMTS2 PER1 ANKRD52 ADAMTS14 HERC1 SHH EXT1 CCL13 ASXL1 ADNP2 MSX1 ABCB4 CSNK2B CDX1 INSIG1 IHO1 IL20RA NAGLU ARHGEF4 HSPG2 CLEC11A IL4 IL6R PRKD2 UBE3C CRISPLD2 ALOX5 H3-3A PITX2 LARS2 XYLT1 PTK2 AKAP7 G2E3 CSGALNACT1 BDKRB2 LEMD3 RIOX1 TMEM181 YTHDC2 UFL1 FARSA ATP6V0D2 CXXC5 RUNX3 LIF MOGS TNF SMAD6 CCBE1 DEF8 HELLS EHHADH FCGR3A BNC2 CALCA MYH1 NPNT PPM1A EBF2 ACER1 NAB1 MTHFD1 SPATA22 CD109 COL7A1 TNFSF11 AMHR2 CEBPB ATP6V0A4 HIF1A RGMA FLNB UFSP2 MAP2K1 HIPK2 LEFTY1 WNT5A CDC73 LIG4 GHR UBE2D3 THRA POSTN BMP2 IL33 ACKR5 ELK4 PIK3R1 OVOL1 MLLT6 DCSTAMP ALDH2 SFRP1 BCL2 CNR1 LHX2 RPL13 TTC28 PTH1R HARS2 ATR TUT4 IBSP SMAD9 CTHRC1 B4GALT7 CDK6 ACBD5 TEX261 IFT172 NODAL FGFRL1 LRRK1 BPNT2 GLI1 TMEM38B FGF4 VEGFA ENPP1 ATP2A2 BMP3 GDF10 FHIP1A MEN1 WNT7B SIRT2 PTPRE LEPR TCAP SYNCRIP PRPF31 RPS15 PTPN6 LEFTY2 ZNF641 USP53 NSD2 TCF4 MINPP1 ZBTB40 RPL11 QRFPR LILRB4 PTCH1 ERCC8 ERCC1 CISD2 CNOT4 FGF8 BMP7 FZD1 GLI3 TNN DUOX2 TULP3 LIFR FERRY3 LAMC2 UBE2J2 CLTC GREM1 WNT3 TRIM39 BCL2L1 PLCG2 FGF2 NECTIN4 JAG1 MLXIPL CRIM1 TNFAIP1 ISLR DNAI3 PEX3 TF CPLX1 YAP1 BMP8A TLR4 CYP17A1 SOSTDC1 CAMK4 NCOA1 MC4R CER1 AGXT VSTM2A AKT1 ARHGAP1 RRBP1 CSNK1G1 NPY2R CCR2 DAP ATP7B LRIG1 FZD9 SGSH MSX2 COL10A1 SCX LTBP3 NPPC NBR1 SLC40A1 SQSTM1 DNAJC13 TONSL NEO1 CANT1 PMM2 SCUBE3 NPR2 FOSL2 DLX1 CEBPA TRAF6 NSUN2 KREMEN2 SMAD1 TP53 NOS3 NOTCH4 ISG15 WNT3A RARA CXCL2 NDRG1 S1PR1 FERMT2 ATP6V1B1 SLC5A6 CCND2 COL11A1 CCND1 SPNS2 GSE1 RAB23 CA2 COMP ANO5 NBL1 FAM163A MFAP2 CCDC154 MRPS22 PAPPA SMAD5 NOP10 BMPER GALNS DYM SKIL SETD1A IFITM1 PSAP TNFAIP3 ATXN10 CTSK MAVS LTF EML1 POU2AF3 IL6ST GSG1L MIA3 LTAP1 TMOD2 FAM20C CRH CHAD HMMR MAPK3 ADAM8 SMAD4 ANXA6 ATP6V1H EPYC TFAP2A HGF PKDCC ASF1A GC RORB ATF4 TCF15 HOXA13 PPARGC1B G6PC1 PREPL IARS1 DLG1 VPS53 DDX21 MYO1D SGMS2 AREG RYR1 TMEM127 GDF11 PBX1 CYP27B1 MIMS1 CHRD GPR135 HSD3B7 HGSNAT COL6A1 COL1A2 CAMSAP3 GLI2 ANKRD45 BECN1 CBFB SLC20A2 TGFBR2 KCTD1 FZD2 OMD SUFU DIO2 HBB ZNF423 SHOX2 DMP1 ALDOB GH1 AEBP1 HAND2 STAT1 HFM1 TIFAB GPR137 RBSN VDR IGFBP5 SH3GL2 GDF5 MYO1C KLF10 SNAI1 BMP6 FGFR3 SLC7A7 NPY1R CTNNB1 HEYL PRDM5 VHL CASP3 SGPL1 ID1 CAND2 IGFBP3 GATA5 ADAMTS12 NHERF1 ACHE MGP ITGA3 P2RX7 IFT43 TIAL1 PDLIM7 GPR142 SERPINH1 PYCARD RAB11FIP3 KCNAB3 NCF1 MPZL3 VCAN ITGB2 SCUBE1 SMURF2 ANXA1 RIC1 CXCR2 NPHP4 NGLY1 TREM2 UBE2O ALPL ANO8 SLC25A10 SKOR1 ZNF675 FBL LPAR1 KIAA0319L TRIM33 ZNF23 PHOSPHO1 CDH5 FOXL2 LBR SMOC1 CCN3 BMP5 NUMA1 ZHX3 ADAR LRRC8D TBX1 TPM4 PPARG WRN POLB NR1H4 SRC C19orf81 IL7 ELAPOR2 RECQL4 GARS1 CSPG4 NFKB1 SYK EIF2AK2 SOX2 P3H1 ITGB3 MSTN FREM1 MEF2A SMAD7 GDF3 GREM2 PRKAR1A B3GAT3 YDJC KCP SECTM1 ETV2 GDA OGFOD3 CDH11 IFT122 UBASH3B DDR2 CDC37L1 USP45 ENG ZNF260 WWP1 SLC5A5 VKORC1 HJV EDF1 HSPBAP1 MTOR FLRT3 PLOD2 RFLNA HGD TGFB2 CD40 DDX5 TENT5A ESRP1 FOXO3 SYCE2 ZBTB45 IL17RB SLX4 SLC25A30 CIITA OSR1 PDLIM4 PGR FBXW7 ABCC9 BRAF SLC26A2 SBDS THBS4 PROX1 VCP PARVB PEDS1 HAS2 REP15 CD38 PLEKHO1 MITF PRPF6 USP8 BABAM2 HECTD3 CHRDL2 CSK SEMA3E HAT1 TNFRSF1A CEP15 BMPR1A TENM4 ID3 EPHA10 PTGER4 RAB43 HDAC7 HOXC11 JDP2 SNX10 GPATCH1 CLEC3A SH3PXD2A CUL7 SLC39A5 SKOR2 PTN PTDSS1 STC1 SH3PXD2B ACSL5 PCSK6 ADPGK UBE2D1 SOX9 GFRA4 ACSBG2 PRLR PYY NPR3 LRRC17 CLCN7 COL5A2 CBS ACE TEX38 PTEN CCN4 FFAR4 FOSL1 PAX8 PPARD RSPO2 GAS6 LEF1 FOXC1 STAU2 ARID4B ZAP70 SLC39A14 GDF15 TGIF2 AP2S1 STAT3 ACTR5 NCALD NDST1 OSTN ADAMTS7 LDLRAD4 PLXNB1 OSTF1 TCTA KITLG ATRAID ACKR1 CRY2 PLK2 TYROBP SHC1 ANKLE2 PFKFB3 SEMA4D DHH ECM1 LRP2 FCGR3B SCAMP2 CRTAP ARMH4 SDC3 LRP6 EBF1 WNT11 PAPPA2 IL23R SLC34A1 CACNA1I SOST PDGFC IQSEC3 BMPR2 IGF2 CCN1 ARL4D ARL6IP5 USP1 SFRP2 CHD2 TWSG1 GSK3B NDUFA10 EEF1B2 BMP2K SORL1 PTPN2 USP15 CCR1 PAX3 ESRRA HES1 RANBP3L CTDNEP1 TOX CLEC3B UMOD TMCO1 FBLIM1 F2R KRAS RAB3D REST GATM OXT AICDA LGALS3 FASN TBXT RFLNB TERT MLEC SND1 SLC52A3 DDHD1 ACVR2A MMACHC CD44 ZC3H12C GNA11 LMNA CALCR ZNF665 GPR183 SNAP29 SPP1 PRMT3 PYCR1 SUN1

Column: elife-77285-supp1.xlsx-1e-Ensembl_ID
Genes (1397): SLC52A3 SP7 P3H1 ERCC2 IL33 HSPD1 POU2AF3 NSUN2 ITGB1BP1 SNAI2 GSN HSD17B4 HFM1 STX16 USP34 IL23A NUP37 SCUBE3 PEX3 WNT7B HAND2 SH3GL2 SLC5A2 MEST MYO6 CYP19A1 ERF PDLIM4 GDF3 MIGA2 EPYC ZMPSTE24 SCAMP2 LEP PPM1A HOOK3 CNMD GFRA4 LRIG1 IGFBP5 SLC8A1 SRD5A1 ANKRD11 RECQL4 FGF17 GPR68 CDO1 COL1A2 SIRT6 HOXB5 ROR2 APOE FIGLA MCPH1 DLX3 LILRB3 MTHFD1L G2E3 KCTD1 CA2 CD109 LRP5 MSTN HMMR DICER1 GSTO2 HAMP B3GALT6 SMARCB1 WEE2 ENPP1 PPP2CA SKI CLCF1 SLC39A5 ZFP14 CTNNBIP1 ATP2A2 KITLG HECTD3 KCNJ1 PKDCC SLC7A7 GSK3B HEMGN MTAP SCX PLK2 SND1 RDH14 SLC33A1 LRP4 NPHP4 HJV TGIF2 NRAS HDAC7 ANO8 RYR1 PPARGC1B UBE3C MBD1 HSPBAP1 IFT88 CCND1 SLC37A4 HCK UMOD FZD2 NGLY1 HOXB4 WNT5A KLF10 PLG PCDH1 CARTPT FERMT2 SPARC ASGR2 ERCC6 FGF2 MALT1 CXCL2 CCDC154 TNFRSF1A PFKFB3 STARD5 TNFSF11 SULF1 HEYL MAP2K1 LATS1 BACH2 GAB2 CACNG6 FZD1 LRP6 GDAP2 HIVEP1 RGS10 DUSP6 ADAR PPIB ARK2C KHDC3L THBS3 PEDS1 CD34 KAT2A SYN3 CNR1 FBL HNRNPC CALCR ACVR2A CIITA TF NOS3 THBS4 HSPB6 PRSS2 SFRP2 FSHB ZC3H12C CIBAR1 ADAM8 LEMD3 IKZF1 PTPRE INS MMP9 ORC1 SHOX2 CD14 SOX11 DDX55 SKOR2 SGMS2 CXCR2 EEF1B2 VCAN BMP4 SMAD5 KCNC3 SMARCAL1 GHRH TG CRY2 GPR61 FBLIM1 TUT4 TWIST2 CIMIP2C NFKB2 CD38 IL4 SYNCRIP GBA1 HDAC4 FASLG CNN1 GREM2 COL11A1 PLXNB1 TREM2 VWC2 TCTA GALNT3 TEX261 KRAS CLIC1 DEF8 GPATCH1 NAB2 TNFRSF11A LBR LPAR1 PTGER4 ADAM32 HELLS CSF1R HTR1B PALB2 CLPP PGR SHH CCM2 SLC30A5 POR KREMEN2 ITGB3 NDUFAF6 TPM4 ARMC5 MC4R ATR TMEM178A USP8 CDC37L1 NFKB1 ADAMTS7 EPB41L5 FGR SPINT1 HPGD PLOD2 FCGR3B HMGA2 CAVIN1 FHL2 ID3 GALC PSAP KCP SMPD3 FIGNL1 PRKAR1A DKK1 DCHS1 SOX9 IFITM5 REST TRAF6 TCF7L2 VKORC1 NPY1R FADD FOXD1 BNC2 EYA3 TRIM33 STAT3 GARS1 TPP1 C3AR1 BRAF OXT CSGALNACT1 JAM2 DLX5 JAK1 CAMSAP3 WWOX MIMS1 HSD17B1 PROP1 FASN STAT1 TGFB1 RRBP1 SBDS SKOR1 LEMD2 FOXC1 RBPMS2 HERC2 KDR PEX7 GALT IGF1R EDF1 NOP10 CNOT3 UFSP2 TMEM181 FLRT3 CTDNEP1 TFAP2A IHH CLEC11A PTPN2 NFATC1 SLC5A5 IHO1 SKIL RAB3D ASPA CSK FTO RHOA GREM1 SDCCAG8 PHF19 AGER ABL1 PAX1 JUNB NODAL ZNF423 DLX1 PRDM5 GNA11 GLO1 NPR3 MESP1 LTBP3 SRCIN1 CUL7 FGFR3 DKK2 ADGRD1 PELO CD40 BMP3 GSE1 CCN1 COL10A1 VCP NDUFA10 GPR135 EIF2AK2 SH3D19 BCL2L1 RPL13 OSR2 COL12A1 LDHB F2R BBX LARS2 OTX2 DNAJC7 ANXA1 LCN2 FBXL15 UBE2O TMEM107 P2RX7 LGR4 MSX2 MEF2A AKTIP CD47 SLC38A10 DNASE1L2 SLC34A3 ANTXR2 C8A EVC2 COL13A1 NPPC LRP2 LDLRAD4 SNRPN SETSIP NOTCH4 CLEC3B CHST3 COMP RAB23 SMPD1 NUMA1 TIE1 PTHLH USP45 FBXW7 QRFPR AQP1 IREB2 ESRRA CYP24A1 FAM163A APOBEC2 SLC4A2 EXT1 YTHDC2 NHP2 ATXN10 TCAP CREB1 ARMH4 UFL1 PCSK6 ELOF1 IL17RB HOXC11 SETD3 IRF9 TLR4 NOS1 BRPF1 IGFBP3 PTCH1 WNT3 DYM JAK2 CAND2 TMEM165 TLR2 IRF6 TONSL CDX1 ACBD5 SPNS2 ID4 P3H4 CDH5 EML1 BMPR1A CTC1 BPNT2 YAP1 ARHGAP1 PER1 PDK4 SLC40A1 ZBTB45 CLEC5A EHHADH SNAI1 IFNGR1 ENTPD6 NPAP1 GLB1 EGR2 FAM111A SCUBE1 POU4F1 UBE2D1 NFIX EIF4G2 ZBTB40 MLEC SMURF1 PPP2R2A MYOC ADAMTS14 RIC1 COL16A1 ANXA6 ITCH MAP7D1 FIG4 VEGFC IL6R SMO VHL CRB2 EFEMP1 GALNS ATP8B1 RORB OSTN FGF8 LGR6 IFITM1 VWC2L SULF2 SHC1 PIAS3 HYAL1 INPPL1 ZNF148 COL1A1 MCHR1 BMP5 TEX38 NDRG1 GLIS3 HIF1A CLEC3A ANKLE2 TCF12 KL MMP1 KDM6B BMP1 PRPF31 TRPS1 SORL1 DSG4 CTSK TRPM4 HNF4A CNNM2 CDH11 TULP3 CNOT4 BCAP29 SETD1A IFNAR1 ITGB2 TBX6 SOX2 DHRS3 LEFTY1 FOS SDSL GATA6 HRAS PTPN5 PPARD THBS2 TRIP11 EPHA2 ARID4B GSG1L IL18 TRPV4 PITX2 ADGRF5 MAP3K3 JAM3 GLI3 ITGB6 TGFB3 ATF7 TNFAIP1 TSHR HGF CITED2 TCIRG1 INO80D NRDE2 BMP6 BECN1 CCND2 MTHFR ACSL5 SMAD4 PDE11A PIGT PRMT3 BMPR2 MEN1 ABHD11 CCR1 OVOL1 PYCR1 MMACHC BCL2 CEP15 WNT11 PAPPA RSKR RIOX1 LILRB4 MRC2 AHSG TENM4 MYOG SLC29A1 GAS7 RER1 CCN2 SH3PXD2B SPINT2 ZNF407 NFE2 C3 UBE2J2 MAPDA CYP27A1 CANT1 NF1 HCST TNC WAC FGF4 NPY2R SECTM1 TRIM45 IQGAP1 USP1 ADGRV1 MAFB AEBP1 ABRAXAS2 HES1 SP5 AP2S1 GPR39 OSTM1 SYCE2 PTDSS1 RGS12 INSIG2 AGXT RSL1D1 BMP7 ATP7B TGFBR2 GGT1 PHB1 CTDSPL2 CRTAP COG1 INSIG1 FSTL3 PXYLP1 NACA LAMC2 RARA ADPGK PAX3 TMEM100 FOXC2 TMEM38B PTEN IL17RD FKBP8 EGFR IFT80 SDC3 EDEM3 TOB1 SNRNP200 SCAMP5 PTK2B DHX9 GNPAT HFE ELK4 LMNA SEMA7A ADTRP RBPJ IGSF10 BTBD2 FOXN3 GDF2 SERPINH1 FST NELFE TRAM2 AKR1A1 S1PR1 B3GAT3 GTF2A1 MFAP2 PLEKHO1 MAGEL2 PYY TRPV5 SMURF2 ESR1 FAH CCL3 MYO1D GATA5 ALDH3B1 CDK6 FANCL KCNAB3 MOGS HARS2 CTHRC1 AICDA CBFB DUOXA2 RARB TYROBP PHOSPHO1 CHD7 RSF1 TEAD1 PCCA KISS1R TNFSF18 PDE8B CEBPA MLLT6 SMAD3 CBS NPHP1 GJA5 TOB2 ACSBG2 DAND5 NOS2 DNAJC13 RSPO2 PBX1 SUCO ELMOD2 COL7A1 TP63 HSPE1 NXN IRS1 SLC25A30 OSR1 FCGR3A RHOB DHX36 GATA4 ACHE TP53 HOXA11 KARS1 CHRD DDX10 DMP1 SH3PXD2A PRKCD INPP4B FAM20C FOXP1 RDH10 CSNK1G3 THRB CHSY3 SMAD2 SPIDR ASPN ALPL POLB AKR1D1 ACVRL1 OSBPL3 DHH MEGF8 CHD9 CELA1 ZNF641 BAMBI NDN CDC73 PYCARD TMEM119 FSHR SYT7 PTH1R PIP4K2B WNT1 EXT2 ESRP1 TFAP4 MN1 ARPIN ETS2 MTHFD1 BBS5 DDHD1 CLCN7 IL6 CRH CSNK1G1 TWSG1 LAMB3 WWP1 ENG PTGS2 FGFR1 GABRG3 C5AR1 TNF NCOR2 CTNS GPR55 ITGA3 GPR137B RASSF2 SLC9B2 KCTD7 INPP5D PMM2 RAB11FIP3 RAB3IP TBC1D16 GPR142 BABAM2 RAC1 BHLHE40 WNT10B RPL11 GLI2 SEMA3E NHLH2 NATD1 AKAP7 CCBE1 GPLD1 OMD TPH1 ELN CPLX1 COL2A1 CEP19 ID1 MUS81 JUND GRM1 LAMA3 PRKD2 SGPL1 EPHA10 RAB43 AIP MYO1C FERMT3 NOTCH3 DGKD MAPK14 CAT DPP3 SLX4 RRAS2 IGF2 CCN4 MINAR2 OSCAR VSTM2A RPL38 PCYOX1L POLG LHX1 TNNI2 SLC34A1 P4HB NR3C1 GLIS1 ALDH18A1 SFRP5 DGKI PDGFC CTSH DDX5 CLDN18 TTC28 CER1 CSNK2B SMAD9 TXNIP TFAP2B HIPK2 KIAA0319L FOSL2 LHX4 PDLIM7 C19orf81 SEC24D GC FBN1 CRKL ATP6V0D2 TAPT1 PYGL SATB1 FKBP11 TNFRSF11B SPOP SGSH RIC8B PROX1 TGFBR3 HOXA13 TRH G6PC1 TIFAB OSTF1 ALDOB ADAMTS2 CRIM1 STAU2 TMEM64 YDJC MEF2D ANKRD52 BMP8A TNFAIP3 ALOX5 LOX COG4 HOXA2 CXCR4 RAC2 CEP290 FFAR4 MSX1 HSD3B7 GLG1 ANKRD45 HES5 IBSP WDR19 PSTPIP2 GPR137 IAPP LHX2 CASR SOX8 CISD2 TBC1D4 CCN6 GHRHR PRXL2A SLC3A1 NAB1 TRIM39 PAFAH1B1 MLXIPL RTN1 IRAK3 POU1F1 UBASH3B TNN WNT3A IFT172 ATP6V1H ZFYVE16 ACP5 DCSTAMP IARS1 MAPK1 SNX10 ANXA2 PTPRC HGD PAPPA2 PTPN1 SMAD7 AKT1 SH3BP2 MINPP1 ISLR FBN2 CYP17A1 CCR2 IFT43 HTRA3 GNAS MYBBP1A PTK2 SNAP29 PRKD1 PENK VPS53 DCUN1D3 RUNX2 ADAMTSL2 ZNF23 HERC1 PDCD4 GATA3 MDK CX3CR1 DDX21 ADRB2 NECTIN4 IKZF3 CTNNB1 TENT5A POLR3F RAB3GAP1 ATP11A FIRRM ZHX3 GAS6 FREM1 GPR183 EBF2 ZNF341 TCF15 NCALD DEF6 MITF ATP6V1B1 LTF AMH ACTN3 ARL6IP5 SIRT2 B4GALT7 CHST11 ACVR2B RGMA FOSL1 ZNF260 NHERF1 TMPRSS6 LRRC8D PCDH18 TMEM42 THRA CALCA SOST GORAB PARVB ANO5 VDR FOXE1 DUOX2 CEP55 CD81 EFNA2 FGFR2 SCUBE2 PAX8 MAVS MATN1 GJA1 JAG1 ITGB8 REP15 SP3 WNT4 ADIPOQ SMAD1 ALDH2 NR5A1 PAM16 MGAT2 LEFTY2 HAT1 WDHD1 ADAM17 ADNP2 GDF15 ATP2B1 MMP14 PEPD SUN1 SPART NF2 HSPG2 AMHR2 GPNMB CHD2 FOXF1 FAT4 COL27A1 LIFR NINJ2 SMOC1 PKD1 KRT77 COL5A2 ABCC9 PTPN6 LETM1 COL6A1 CD44 ITGAV TWIST1 XYLT1 TERT PTGER2 ABCB4 RARG ANO6 SORT1 LIMD1 MCCC2 SLC25A10 NSD2 PRPF6 CHAD NOTCH1 RGMB PCCB PROK2 CSF1 FERRY3 TIAL1 GDF5 SMAD6 TUFT1 GHRL TGFB2 UROS CCDC47 TLR3 PLEKHM1 RFLNB SLC10A7 SPATA22 ACE IQSEC3 IL12B TATDN3 SIX2 OGFOD3 SUFU CCDC127 BZW2 SIRT7 SRGN WWTR1 ESR2 DHX40 DPM2 RBSN GDF6 DOCK2 TP53INP2 IFT122 DAP PREPL ACP2 GDF9 LTAP1 SACK1G HAS2 CD5L SATB2 FOXO3 HTRA1 PCDH15 MMP25 SOSTDC1 ITGA11 NOTUM GNPTAB WDR35 RANBP3L PIK3R1 AKAP13 ERCC8 RPS15 BMAL1 PTN ARL4D SLC39A8 ABCC6 PYCR2 ACTR5 ERP44 NOCT KAZALD1 SFRP4 ZNF665 PRKCA DNASE2B COL11A2 CCL13 UCMA ACER1 EGR1 MPZL3 PRLR FRZB DDOST ELAPOR2 AVP RNF146 FLNB FARP2 FGF18 MGP LGALS3 SIGLEC15 IL6ST CAMK4 SLC24A3 SQSTM1 PTPN11 PSMC2 LIG4 DIO2 XYLB ATF4 LEPR TFRC FZD9 BMP2 ZAP70 CYP26B1 AREG CRISPLD2 WDR1 ARHGEF4 MIA3 DLL1 ASF1A NEO1 MEPE SLC26A2 CSPG4 ERCC1 ETV2 CACNA1I NLRP3 USP53 FOXN1 NPR2 ACKR1 POSTN HNF1A SEC23A FARSA GH1 NR1H4 GPRC6A TSKU LIF TMCO1 COLEC10 ANKH NAGLU PHLDB1 KIAA0825 FHIP1A DHX29 BMPR1B BDKRB2 UBE2D3 TBXT FKBP10 ACVR1 H3-3A NOG CD68 STAG3 NIPBL AP4E1 ETNK1 MRPS22 FAHD2B MESD ZBTB16 IRX3 ZNF675 PLCG2 CTBP1 SLC5A6 BMP8B MYH1 LIPA LEF1 KREMEN1 FSTL1 FBXO5 ALOX15 PLOD1 TRIP13 CAV1 WNT16 EVC SYK HNRNPU GHR HBB RUNX1 DDR2 ANGPTL4 ASXL1 SFRP1 SPP1 MEF2C SLC39A14 DOP1B GLI1 GDF7 NBEAL2 TINF2 ECM1 DLG1 CHSY1 BMP2K CYP27B1 ACKR5 GDF10 NCDN BAZ2B HES7 IQCB1 ZDHHC13 PTH2R CSMD1 CLTC IL10 IGF1 HGSNAT IRF8 PBX3 STC1 FOXL2 PDX1 SRC POU4F2 MMP16 HPSE ILK JDP2 PEBP1 ACSF2 TEK FNDC5 NCOA1 NELL1 LRRK1 AXIN2 CHRDL2 PEX2 USP15 BSG TOX NSMF MAPK3 GDF11 BGLAP CXXC5 GJA4 RNF169 IL7 RIPPLY2 MTOR IL20RA ISG15 LHX3 TAC1 MSL1 ACMSD LILRB1 EIF2AK3 MMP2 HIVEP3 TBX1 APC SLC39A13 WRN BMPER CALCB EBF1 ADAMTS12 ATRAID SBNO2 FGFRL1 NCF1 CASP3 DSCC1 ATP6V0A4 NPNT CEBPB GTPBP4 RUNX3 SLC20A2 PRKACA MKRN3 SLC9A4 IDUA DEGS1 DNAI3 NBR1 TMOD2 PKP4 CTSV NDST1 VEGFA TCF4 GATM CYP2R1 PPARG SEMA4D SPIN1 LRRC17 ZNF8 INTU ATP5F1B IL20 CCN3 GDA IL23R ARSB LRP3 TMEM127

Column: elife-77285-supp1.xlsx-1f-Gene_Name; elife-77285-supp1.xlsx-1f-Ensembl_ID
Genes (66): CD44 SEC24D CNNM2 APC MMP14 NACA DDX5 CCR1 IGFBP5 SMAD3 CD109 TGFB2 IRS1 CHD9 TMEM127 PIP4K2B GORAB BCL2L1 EGFR SMAD9 DLG1 BMP4 IL6ST PHLDB1 ESR2 NFIX WNT4 PRKD2 BMPER LRP6 FRZB FGFRL1 PKDCC NPR2 CYP26B1 MMP16 MIMS1 KCNJ1 KREMEN1 SPIN1 THRB GREM2 SBNO2 IGF1 MTOR CSNK1G3 ACHE REST NAB1 CYP19A1 MRC2 GPATCH1 TNFAIP1 RUNX2 FGFR2 YDJC YAP1 SLC4A2 SMAD5 BMPR1A THBS3 FARP2 DICER1 KDM6B TCF7L2 LRP4

Column: elife-77285-supp1.xlsx-1h-Gene_Name
Genes (691): CRB1 NFIA TGFBR2 WLS GPBAR1 RGMA PALMD SNX29 SERPINC1 JUP C10orf67 IRX5 WIPF3 RBPJ ERO1A CTTNBP2NL DCDC1 SLC5A11 EYA2 ZNF689 FOXN3 PKD2L1 ARRDC2 ADGRD1 DCAKD TRPC4AP RIPK3 PPARG CCDC170 NFIC POLR2A SLC1A3 TMEM18 MMD UROC1 PELO PRELID1 ACTL7B DMP1 CORO6 MIMS1 NEBL ALPL NOS1AP ISYNA1 HOXD11 ACYP2 SLC4A4 FGFRL1 MICA POLG2 PHF2 SOX5 HRH1 HHIP PEX14 VAPA BCAS3 FAM174A NXN ZBTB7C SH3RF3 PLPP3 CNOT4 DPP8 EXOSC10 LGR4 ZNF484 CGB7 APOLD1 RREB1 DCN FMNL2 KMT2D SLC27A5 BAHCC1 SIRAL2 CYB5B AXIN2 ZNF318 ADCY5 SF3A3 ANKRD7 TNFRSF11A KCNMA1 FMN2 QNG1 SLC28A1 MERTK FCHO2 PKD1 FBN2 BCL2 MYO1A ADAM12 DOCK8 USP3 GNRH1 PGS1 CORO7-PAM16 BMP4 DISP1 FAM234A SEMA6D GLDN SPTBN1 MAP2K2 MSMO1 ARSB FBXL2 EMP1 ACTRT2 CYP26B1 PAPSS2 VPS13B RIPOR1 SULT1E1 FOXO1 KIAA1549 NGEF TRABD2B CYBRD1 FAM3C ARID5B SORL1 RGCC ANKFN1 MUSK GHR STARD3NL ITPR2 FXYD4 NEGR1 SOST FOXQ1 TPCN2 CYFIP1 COTL1 ARF3 TMED10 MC4R EXOC3L2 ZNF75A ZNF800 HSPA4 FTO PPCDC HHAT PPP1CB KDR LRRC8C MYLK4 CCDC6 ARID1A RBMS3 FAM227A AHCY EEF2K THRB RERE MBL2 PRKCE HECW2 LRP6 CCDC34 FRMD7 NAV1 EPSTI1 HS6ST1 ITGA1 TMT1A CHD4 CYP3A7-CYP3A51P RPS12 IQGAP1 DOT1L SALL1 USP8 SLC4A2 SEMA3D DLG1 PRRX1 RAD51B LRFN2 SLC29A1 SLC38A9 MARCHF2 MARK3 INSIG2 SLC14A2 BCL2L11 GPAT3 DLC1 TRIB2 MATCAP1 MEIS1 ADAMTS14 L3MBTL3 KDF1 NEK6 DAB2 BMPR1B C11orf58 TIAM2 SYN3 CLMP FERD3L ADH1B PDE8A EN1 CAMSAP2 TMEM119 SAV1 TLK2 AIF1 ZBTB38 NAA38 CABLES1 SBNO2 LEKR1 TBX4 ZNF436 AGAP2 TNFSF11 NCAM1 NFE2L1 NDP DOCK9 LPAR3 CPED1 SATB2 IDUA CPEB4 KIAA1671 MGP HOXC9 ABR ARHGAP15 SPIDR MGMT PTPDC1 SEPTIN5 VEGFA TRIM27 PLXDC2 EYA4 SGCA SRP54 HIVEP3 AXL PLB1 EPDR1 IRF2BP2 N4BP2L2 DYNC1I1 KLHL17 FOSB RASSF8 RAB28 POLR1F CACNA1C PHF13 CLIC5 LIF SPAG9 ASTN2 CDK2AP1 COLEC10 THADA VTI1A STK10 KLHL38 CLYBL NAGLU JAG1 CRPPA CSNK1G3 CD109 MEPE RASGRF2 HDAC4 TNFRSF19 ZBTB25 TGFBR3 KIF25 MMP14 MED13L CREB5 PTPRZ1 ZFHX3 AFF1 ABO PDGFC CES3 ANAPC4 CRADD DPYD PLAG1 PRXL2A ANXA13 MICALL1 DHRS12 EIF3E COX4I2 GAS7 SMAD7 ZHX3 RSL1D1 HMGCLL1 B4GALNT3 SYNE1 ERG DNM3 ERLIN1 PRKD2 GAS1 EPHA4 PRSS23 C14orf39 TXNDC9 ABRAXAS2 SPG7 WNT2B ZNF469 OTUD7B TCF4 ITGB5 IGDCC4 GPATCH1 RGS9 NAV3 TRMT11 UBE2L3 ATXN10 SEMA3A SHBG VTN NFATC1 RUNX1 HAO1 MAP4K5 ARHGAP26 ACTR2 GTF2I SMARCD3 SOX6 SLC37A2 LDB3 MYH9 TIMP2 ZNF783 CATSPER3 PPP6R2 SYNPO2 NT5C2 FAM110D CNTLN WWC2 SMG1 EBF1 PRPF40A PRKAR2A KLF2 SFRP4 CALCRL COL21A1 UBAP2 GARRE1 PPARD MKX ATF7 YAP1 ZZEF1 C2CD2L ZBED4 CCDC91 XRN1 STAT5A DST PTCH1 PTX4 MTA1 KCND2 SUPT3H SEH1L ZNRF3 BCL11A IRS1 CDK6 KLF12 HS3ST3B1 NTN1 SEMA3E BMP2 SPIN3 RANGAP1 FHOD3 MLPH WNT7B XRCC4 COL1A1 TBXAS1 KCNE2 FBLIM1 LINC02210-CRHR1 CLDN14 SLC8A1 SEPTIN9 RUNX1T1 AMZ1 BTBD16 BAD ETFA SCNN1G KREMEN1 KLF4 TBX3 ZNF460 TLE3 MS4A6A SNX13 WNT16 RAB35 ITGA9 CIMIP6 IGF2BP2 PJA2 RARB ANAPC1 LRRC1 RHPN2 KLF9 SMARCAD1 TRIM2 TANC1 AQP1 ZNF366 FZD7 MSRB3 KIAA2012 WNT4 MRC2 PCOLCE2 LTBP3 CYP26A1 FLCN MYRF HOXA11 UBE2E3 SDHAF3 GRB10 SETBP1 PLPPR3 MMP9 BNC2 SSPN TSPAN12 MACF1 TMEM92 TCF7L1 SLCO1B1 TRIM71 FAM111A CYLD CADM1 INSC PDE7B IRS2 ZNF638 SEM1 FOXC1 CCR1 DEPTOR EPS8L3 ESR1 COL6A3 NFAT5 FAT1 AGMO RAB11FIP4 GLIS2 ITK TMEM263 NAB1 ZBTB17 CDH6 CELSR1 MEOX2 GFRAL THBS3 SP7 PCGF3 DGKG PSEN2 PCNX3 DENND2B DUSP5 ZBTB40 TGFB2 RAB5A PKDCC FAT3 RFNG DAAM2 ADAMTS6 ZCCHC24 ATXN7L1 PSMB3 LHX9 ANK3 PTPRJ ODAD2 NRAP SMOC1 SMAD9 JAZF1 FBLN5 TMEM26 CREBBP FRS2 SYN2 PKNOX2 ZFP36L2 NUFIP2 MMP16 LRMDA DENND1A RAB11FIP3 BIN3 RPS6KA5 CTPS1 BANF2 FOXK2 ZFAT RAB18 RFX2 PTPRD LRP4 CTNNB1 DNMT3A FBXW4 HIPK1 MMP2 BAZ1A MPDZ ERC2 STK3 TCF7L2 HLA-A GNG7 FAM168A SPACDR ACHE RBM5 TMTC2 RHOJ ACSF2 BMP5 FOXK1 SGIP1 LNX1 APC LLGL2 TMEM43 EHD4 KICS2 FAM9B TEAD1 ADAMTSL1 TENT5A HDAC5 MTCL3 H4C3 IKZF2 ZNF704 PKN2 LITAF ZAN EMP2 NIBAN2 ASRGL1 ARID1B TXLNB COL1A2 KAT5 NPR2 RSPO3 FABP6 PHLDB1 ARHGAP18 MPP7 SLX4IP SEPTIN11 CMIP REST ITIH4 AKAP12 PIEZO1 GMDS ZNF423 GORAB RNF212 INPP5A DLX5 TRPS1 TCIRG1 AXIN1 CAPZB KIAA1614 MRPS28 RHCE CPN1 PPM1H ARHGAP24 E2F1 FLI1 PRKD3 GJA1 ZNF827 LMX1B GPC6 ARL14EP MSH6 AHNAK ZNF438 OSM ASXL2 ARHGEF11 PTS LCORL MKLN1 SMAD3 MCPH1 NFIX ENDOD1 FBXW5 KLF11 ARHGAP25 AURKAIP1 HCN4 CDK15 OTUD4 RSPO2 FRZB CLIC4 MBNL1 SERTAD2 TSPAN9 SPATA13 BICC1 SMG6 ZBTB10 TULP4 TNFRSF11B ISL1 EYA1 EVX1 HMGA2 LRP5 CYP19A1 CPLX1 PLEKHM3 PDHX PCNT TACR3 AP1B1 DDN TMEM135 TET2 DICER1 EPB41L2 PXK CELSR2 UBE3D DGKB ACKR3 WNT1 FAR2 TBX15 ADCY9 RAP1GAP USP36 COL11A1 CTLA4 SHLD1 RPRM SOBP TGFA KLF6 LUC7L PLPP1
